Paper: PMC9665149
Source: Rummagene, which extracts columns of genes from supplementary tables. Genes are given as human symbols even where the study used another organism, and not in the table's order.

Column: KEPI_17_2111755.nxml--Genes
Caption: assess whether specific genes and differential DNAm associated with exposures were replicated across studies (**Table 3**)  Differentially methylated genes identified in literature searchLDLRLEPLEPRLINE1 repeatLIT1LPLLRP1LRP1BMEG3MESTMICAMICALL2/UNCXMOGAT2NDUFB6NESPASNOTCH1NR3C1NXNOAS1OCT4PDE4BPDX1PEG3PGC1aPIWIL3PLIN1POLR2GPPARAPPIAPRDM16RBP4RETNRPTORSCARB1SLC6A4SNRPNSRMSSTR4STK11TBR1TKTTNFRSF1BVEZT
Genes (50): ENTPD2, CHRNA4, ARMCX6, CRHBP, ADIPOQ, ALX4, BRCA1, INSR, BLM, G6PD, DLGAP2, DLL1, CCDC181, DHRS12, ABCA1, IGFBP1, KCNE1, CYBA, CCDC97, IGF1, IGFBP2, GSTM1, CIDEA, EGFL7, DLK1, CYP24A1, GSTM5, HECTD2, HTR2A, CTBP2, ESR1, FTO, IL10, SLC2A3, CYP27B1, ICAM1, FAAH, CPT1B, IGFBP3, ADIPOR1, HLA-DOA, APC, BRD1, BRD2, IGF1R, BMP7, IGFBP6, DGKZ, ECI2, DCAF11

Column: KEPI_17_2111755.nxml--Genes_1
Genes (37): NXN, NOTCH1, TBR1, TNFRSF1B, RBP4, NR3C1, VEZT, OAS1, LEPR, LEP, SCARB1, SRM, MOGAT2, PPIA, NDUFB6, RETN, POLR2G, POU5F1, LRP1B, TKT, RPTOR, PIWIL3, PDX1, LRP1, LPL, MICA, PEG3, SNRPN, PLIN1, STK11, PRDM16, SSTR4, SLC6A4, PPARA, MEST, PDE4B, LDLR
